Paper: PMC10130519
Gene lists read by software from the paper's tables and supplementary files (Rummagene). Names were converted to human gene symbols, whatever the organism studied; row order is not kept.

Column: fimmu-14-1102824.nxml--Gene
Caption: and T-cell exhaustion. Moreover, the results were similar to those found in TIMER ( **Table 3**)  Correlation analysis between WAS and related genes and markers of monocyte, macrophages, and T-cell exhaustion in Gene Expression Profiling Interaction Analysis (GEPIA)CD8ACD8BTBX21IFNGCXCL9CXCL10CD3DCD3ECD3GCD2CD19CD79ABLKCD86CD115 (CSF1R)CCL2CD68IL10CSF2INOS (NOS2)IRF5COX2(PTGS2)CD163VSIG4MS4A4APD-1 (PDCD1)PDL-1(CD274)CTLA4LAG3TIM-3 (HAVCR2)GZMB
Genes (50): BCL6, BLK, CCL2, CCR7, CCR8, CD163, CD19, CD2, CD3D, CD3E, CD3G, CD68, CD79A, CD86, CD8A, CD8B, CSF2, CTLA4, CXCL10, CXCL9, FOXP3, GATA3, GZMB, HLA-DPA1, HLA-DPB1, HLA-DQB1, HLA-DRA, IFNG, IL10, IL13, IL17A, IL21, IRF5, KIR2DL1, KIR2DL3, KIR2DL4, KIR2DS4, KIR3DL1, KIR3DL2, KIR3DL3, LAG3, MS4A4A, STAT1, STAT3, STAT4, STAT5A, STAT5B, STAT6, TBX21, VSIG4

Column: fimmu-14-1102824.nxml--Gene_markers
Genes (25): BLK, CCL2, CD163, CD19, CD2, CD3D, CD3E, CD3G, CD68, CD79A, CD86, CD8A, CD8B, CSF2, CTLA4, CXCL10, CXCL9, GZMB, IFNG, IL10, IRF5, LAG3, MS4A4A, TBX21, VSIG4
